Gene lists read by software from the paper's tables and supplementary files (Rummagene). Names were converted to human gene symbols, whatever the organism studied; row order is not kept.

Genes (10): CRCP, POLR3A, POLR3B, POLR3C, POLR3D, POLR3E, POLR3F, POLR3G, POLR3H, POLR3K
Column: 42523_2025_411_MOESM1_ESM.docx-2-Beta-diversity_metric; 42523_2025_411_MOESM1_ESM.docx-3-Beta-diversity_metric

Paper: PMC12053855
